Paper: PMC12236000
Gene lists read by software from the paper's tables and supplementary files (Rummagene). Names were converted to human gene symbols, whatever the organism studied; row order is not kept.

Column: 13059_2025_3657_MOESM1_ESM.docx-1-nearby_gene
Genes (5): HLA-DRA, TRIM31, HLA-G, HLA-B, MECOM

Column: 13059_2025_3657_MOESM2_ESM.xlsx-Table_S13-Unnamed_4
Genes (147): ATAT1, ATP6V1G2, H2BC12, TRIM31, NCR3, HLA-DQB1, RNF5, BTN2A1, FOXE1, BRD2, DDAH2, FLOT1, ZBTB12, TNXB, HLA-F, AIF1, TCF19, TRMO, HLA-B, PSMB9, CWC25, BTN3A1, HSPA1A, FKBPL, C4B, EIF1B, TRIM40, LTA, TRIM15, POU5F1, NEU1, AGER, DDX39B, PGBD1, BAG6, DDR1, H2BC8, GNL1, ZNF619, EOMES, HLA-E, MRPS18B, ABT1, GABBR1, ABCF1, MSH5, CYP21A2, ATF6B, HEMGN, H2BC15, ZDHHC11B, ZSCAN9, RPS18, CMC1, TMEM255B, HMGN4, HLA-DRB1, PBX2, H2BC5, VWA7, HLA-DPA1, DHX16, BTNL2, PRR3, H4C9, HSD17B8, NOTCH4, VPS52, LST1, HLA-G, TMOD1, CLIC1, PRRT1, VARS2, HLA-DOB, HLA-DRA, H1-5, PPP1R18, TRIM10, C2, HLA-DRB5, GPANK1, COL11A2, CSNK2B, SFTA2, ZSCAN31, IER3, ZKSCAN3, APOM, HLA-C, SKIC2, TRIM27, CCHCR1, MICB, PPP1R11, HLA-DQA1, PSORS1C2, GPSM3, MDC1, LY6G5B, H4C8, NELFE, BTN3A3, LY6G5C, AGPAT1, POLR1H, PSORS1C1, PRRC2A, PPT2, TUBB, DXO, HLA-DQA2, WHR1, LTB, HSPA1B, H1-3, MICA, TRIM39-RPP21, HLA-A, NFKBIL1, HLA-DPB1, NDUFS6, LY6G6C, CLPTM1L, HSPA1L, TAP2, HLA-DOA, LSM2, HLA-DQB2, ZNF322, BTN3A2, TNF, ZFP57, NRM, TRIM39, CDKN2B, C4A, ZNF391, HLA-DMA, TRIM26, CORO2A, RPP21, C6orf136, BTN2A2, CDKN2A, ANP32B, PSMB8

Column: 13059_2025_3657_MOESM2_ESM.xlsx-Table_S14-Unnamed_4
Genes (91): TRIM27, HLA-DPA1, POM121L2, MTAP, C6orf15, OR11A1, LSM2, HLA-DRA, LY6G5C, OR5V1, H1-4, SLC6A18, HLA-B, FOXE1, DDR1, SFTA2, HMGN4, TSBP1, CCHCR1, H4C3, CLPTM1L, MUCL3, OR12D3, OR2J3, GABBR1, PSORS1C2, HLA-C, CDKN2A, AGER, HLA-E, OR2B2, RPP21, IER3, HLA-G, PSORS1C1, HSPA1A, MICB, HLA-DQA1, EHMT2, CDKN2B, PFDN6, GPANK1, BTNL2, VARS2, ZSCAN31, OR2H2, HLA-DQB1, HLA-DOB, H2AC11, MRPS18B, TAP2, TRIM31, TRIM15, TAPBP, TERT, PRSS16, C6orf136, ATF6B, TRIM26, OR10C1, HLA-DQA2, HLA-DRB1, ZNF322, H3C4, NOTCH4, GPSM3, FLOT1, LPCAT1, HLA-DOA, DDX39B, ABHD16A, OR2J1, HLA-DQB2, MUC21, C6orf47, TRIM39, OR12D1, PPP1R11, POLR1H, OR2H1, SLC44A4, BTN1A1, ABT1, GPX5, POU5F1, H4C8, LHX2, ABCF1, APOM, HLA-A, TNXB

Column: 13059_2025_3657_MOESM2_ESM.xlsx-Table_S17-Table_S17_The_colocalization_associations_identified_by_Coloc_or_SMR_analysis_using_different_cell_types_data
Genes (57): AIF1, APOM, HSD17B8, HLA-F, TRIM26, EIF1B, GABBR1, NCR3, HLA-DRA, CCHCR1, PGBD1, VARS2, SFTA2, LTB, BTN2A2, HLA-G, TRIM27, CWC25, ZSCAN9, ZNF322, DDR1, FLOT1, HLA-DQA2, NOTCH4, RPS18, GNL1, FKBPL, H4C9, HLA-A, HLA-DRB5, HLA-C, H2BC15, CDKN2A, DDAH2, PPP1R18, MICB, HLA-DQB2, FOXE1, HLA-DRB1, CMC1, C2, EOMES, BRD2, HSPA1A, RPP21, IER3, BTN3A3, VWA7, TRMO, ZNF619, HLA-DMA, ABT1, CLPTM1L, HLA-DQA1, TRIM40, LTA, TMEM255B

Column: 13059_2025_3657_MOESM2_ESM.xlsx-Table_S20-Unnamed_2
Genes (13): ICAM2, CXCL16, LGALS9, CXCL13, F11R, MIF, FN1, FASLG, ICAM1, GZMA, IL16, SELPLG, CCL3

Column: 13059_2025_3657_MOESM2_ESM.xlsx-Table_S20-Unnamed_3
Genes (11): CXCR6, HAVCR2, CCR1, ITGAL, F2R, CD4, SELL, FAS, VCAM1, ACKR1, CXCR3

Column: 13059_2025_3657_MOESM2_ESM.xlsx-Table_S20-Unnamed_6
Genes (7): IL16, FASLG, SELPLG, MIF, CRYGC, F11R, FN1
